Gene lists read by software from the paper's tables and supplementary files (Rummagene). Names were converted to human gene symbols, whatever the organism studied; row order is not kept.

Genes (7): CD4, GYPA, CD8A, CD19, PTPRC, NCAM1, CD14
Column: main.nxml--Marker
Caption: cells and a non-depleted control. The results from these sorting processes are summarized in **Table 1**  CD markers measured in flow cytometry to identify cell phenotype, activation, and transduction levelsIsolated CD3 T cellsCD235aCD45CD3CD4CD8CD14CD19CD56

Paper: PMC7917474
